Paper: PMC11678185
Source: Rummagene, which extracts columns of genes from supplementary tables. Genes are given as human symbols even where the study used another organism, and not in the table's order.

Column: ijms-25-13587.nxml-Table_1-Unnamed_0
Genes (5): CASP3, CCND1, ERBB2, ICAM1, RAF1
